Paper: PMC6829468
Gene lists read by software from the paper's tables and supplementary files (Rummagene). Names were converted to human gene symbols, whatever the organism studied; row order is not kept.

Column: ijms-20-05239.nxml--ID
Caption: The unique acetylated peptides were allocated to 71 acetylated proteins (**Table 1**)  List of significantly changed acetylated mitochondrial proteins following irradiation (p < 0.05). The number of acetylated peptides, Gene Ontology (GO) description and GO Accession are shown for each acetylated proteinACAA2ACADLACADMACAT1ACO2ACOT13ACOT5ALDH4A1ATP5A1ATP5BATP5F1ATP5HATP5LATP5OAUHCBLBCOX4I1CUX1CWC27CYCSDECR1DLDDLSTECHS1ETFAETFBFAM187AFGD6FHGBASGLUD1GOT2HADHHADHAHIST1H1CHIST1H1EHMGCLHSPA9HSPD1IDH2IDH3ALRRC40MDH1BMDH2MMEL1MRGPRA1MYH6NDUFA2NDUFAB1NDUFB3NDUFS1NDUFV2NIT2OXCT1PAPOLBPDHA1PRDX5PROSCRPIASDHASLC25A3SLC25A4SLC25A5SOD2SUCLA2SUCLG1TXNRD2UQCRBUQCRC1VDAC1VDAC3
Genes (69): GLUD1 NDUFA2 HADHA ATP5PB ALDH4A1 NIT2 FGD6 NDUFS1 IDH2 HADH CBLB SOD2 NDUFAB1 DLST SLC25A5 VDAC3 SLC25A3 H1-4 H1-2 PRDX5 HMGCL LRRC40 ACO2 PLPBP ACADM ATP5MG TXNRD2 DLD ETFA ATP5PD NDUFV2 ACOT13 UQCRC1 MYH6 UQCRB SUCLA2 CWC27 OXCT1 VDAC1 HSPA9 MDH2 PDHA1 FAM187A ACADL HSPD1 CUX1 FH AUH MMEL1 COX4I1 RPIA PAPOLB ACAT1 ATP5PO CYCS IDH3A ECHS1 SUCLG1 ETFB SDHA MDH1B GOT2 ATP5F1B NDUFB3 ATP5F1A SLC25A4 DECR1 ACAA2 NIPSNAP2
